Paper: PMC6122633
Gene lists read by software from the paper's tables and supplementary files (Rummagene). Names were converted to human gene symbols, whatever the organism studied; row order is not kept.

Column: 13046_2018_Article_893.nxml--Target_site
Genes (10): BASP1, MT1M, GPBAR1, GSTP1, RASSF1, RGS10, CDKN2A, DBX2, TFPI2, APC
